Paper: PMC7994904
Source: Rummagene, which extracts columns of genes from supplementary tables. Genes are given as human symbols even where the study used another organism, and not in the table's order.

Column: 42003_2021_1929_MOESM3_ESM.xlsx-Supplement1-SI12-TOP_100-DRACO_T2
Caption: Spread distribution of values at T2 and T3 as compared to T**1**  Supplementary Data 1
Genes (87): NAA11, CTCFL, DEGS2, SPTLC3, DHX36, MRPL37, NDUFAF3, CDCA8, CLDN9, RAD23B, C17orf58, ATAD2, RIC8A, LMLN, CTH, ALDH2, PCCA, SNRPF, CIMIP5, IP6K1, KRTAP9-6, CIBAR1, DNAJC11, MUC20, ITGA1, ONECUT3, SLCO6A1, STXBP4, RSPH10B, ELP2, DNMT3A, SERHL2, NUAK2, SLC28A2, ACOX3, FEM1C, FGF13, NOSIP, NCOA3, STEAP4, KCTD7, RPS11, NCBP1, GK5, SNX30, RNF103-CHMP3, SHISA6, CSTF1, NCOA2, ATP5ME, CDK3, ZNF613, CCNT1, PEA15, OSGIN1, MARK4, CLPX, KCNV2, DEPDC1B, SOD2, SFPQ, OR4D6, DPP4, PDAP1, POLR3G, TP73, LMBRD2, NDNF, NCOA1, RHOA, SNIP1, AMT, CSH1, OR5I1, MEIS1, ZCRB1, APOBEC3C, CDK4, S1PR1, JUN, NDUFAF5, CSN2, FBXO47, ABCA9, MXRA7, YARS2, HORMAD1

Column: 42003_2021_1929_MOESM3_ESM.xlsx-Supplement1-SI12-TOP_100-CTCFL
Caption: Spread distribution of values at T2 and T3 as compared to T**1**  Supplementary Data 1
Genes (45): NCBP1, POLR3G, DEGS2, NDUFAF3, LMBRD2, ATAD2, MEIS1, CDK3, TP73, NCOA1, SNRPF, ELP2, NDUFAF5, NCOA2, DEPDC1B, OR4D6, CSTF1, SFPQ, NDNF, SPTLC3, ACOX3, RIC8A, MAPK8, ZNF613, CTH, ALDH2, GPI, CCNT1, PDAP1, ZCRB1, MARK4, ONECUT3, DNMT3A, PCCA, RHOA, IP6K1, S1PR1, JUN, SNIP1, CDK4, OR5I1, NOSIP, NCOA3, AMT, GK5

Column: 42003_2021_1929_MOESM3_ESM.xlsx-Supplement2-enrich-SI12-T1_Mean-gene_id
Caption: Spread distribution of values at T2 and T3 as compared to T**1**  Supplementary Data 1
Genes (97): CSTA, CENPH, SAXO1, ATXN3, BARHL2, CEP43, AGO2, HERC6, PTK2B, CEP135, MS4A13, ELL2, RFC1, SPAST, NNMT, TMA16, PPP3CC, RNF20, SPN, CRACR2A, MRGPRX2, PEX1, ZFP1, CCDC30, MRPL44, CTNNA2, MRPS22, CLDN22, POLR3K, EIF1AD, RPF1, RPSA, PYGO1, TRIM7, SCIMP, MASTL, GSPT1, CD96, RWDD1, TFAP4, MRPS9, NUCLEOLIN, ATRNL1, NTN5, OR5H1, GIMAP2, TFRC, HTR3B, RPTN, PAX4, MOB1A, P2RX5, PDS5A, NADK2, TEX261, BCHE, DNMT1, PFKFB1, GOT1, SEC11C, FAM228B, PDS5B, MPIG6B, SOSTDC1, GPR45, EIF3L, NME8, HMGA2, PIWIL3, TATDN1, CXXC1, TRUB2, FANCB, PLPP1, DMAC2, FKBP6, DDX1, PARG, RPS4Y2, CCDC152, ZNF552, TMEM70, SMYD2, CYLD, MCRIP2, AHSA1, PRSS1, DAPK3, DCAF10, PPP1R13B, DNAJC1, ASTE1, JAM3, KRTAP29-1, BOD1, ST8SIA6, SULT1B1

Column: 42003_2021_1929_MOESM3_ESM.xlsx-Supplement2-enrich-SI12-T2_Mean-gene_id
Caption: Spread distribution of values at T2 and T3 as compared to T**1**  Supplementary Data 1
Genes (97): SF3A1, FLG, ZMYND15, CLTB, ANKRD12, CCDC14, KCNK9, HCLS1, PGM3, CDC20, ELAVL4, TIMM29, ITGAL, PNRC2, CST7, CPLX1, ANGPTL5, OR7G2, SHB, SCAPER, BICC1, TDRD1, SNRNP48, ANKRD24, ZFAND4, PRIM2, OR6C4, LRCH4, S1PR5, SSX3, LIPT1, XPO1, PRNP, GPR155, H2BC5, FAM149B1, FIMP1, KLK7, CDS1, CEP250, GOLGA2, EPHB4, KRT74, DNAAF2, ZNF746, CCL8, CLOCK, NBR1, ABCB11, SLC38A11, DEUP1, ARL4A, RCC2, TACR2, MSH3, TRMT13, RARRES2, LRRC42, CCDC102B, GPRC6A, TMPRSS11F, STIL, MEGF8, ZNF569, MAK, RASL11A, RUBCNL, GPR88, DNM3, C5orf58, GKN2, DIRAS2, P2RY6, SREK1IP1, STXBP2, CRBN, PACRG, BLM, ACBD6, RPS13, GUCY1B1, C2CD2L, RAD51AP1, ALG11, ZGRF1, CLCC1, XCR1, PURB, OARD1, PDS5A, DARS2, MAD2L1BP, SEC61B, SEC61G, NEUROD6, EPS15L1, OSBPL8

Column: 42003_2021_1929_MOESM3_ESM.xlsx-Supplement2-enrich-SI12-T3_Mean-gene_id
Caption: Spread distribution of values at T2 and T3 as compared to T**1**  Supplementary Data 1
Genes (94): SOD2, APPBP2, PRIM2, MTRF1, ANKRD24, PCNA, AGAP5, CPNE8, ST13, VPS28, PET117, BCAS3, NPM1, REV3L, RPL21, DOLK, MARS2, H2AX, SRSF7, POLRMT, SPDYE2, ELP3, PDCD2, FNDC3B, NDUFV2, VBP1, OARD1, COX7B, RRM1, CAPZB, PDRG1, PAFAH1B1, SMAD4, NACA2, S100B, RPL17, AGAP9, RPL3, GOLGA6L4, RPL17-C18orf32, ARHGEF16, TRMT13, MRPS12, MDM2, AGAP6, DSTN, PHIP, CDC20, CDC73, H2BC21, GDF11, PPM1D, TCERG1, PDCD11, H3-3B, ELP5, TRMT112, OAZ1, CCNA2, SPDYE2B, NCOA1, MSTO1, NPIPB5, ORMDL2, EIF1AX, NDUFB10, HELZ, H4C14, TOMM20, CRBN, BARD1, ZFAND4, PSMA6, SCPEP1, DARS2, RPL38, RPL34, WASHC1, POLR3K, LIPT1, H2AC14, HMGN2, RACK1, NPIPA5, NCOA3, RBMX, BCAS1, RPL41, NPIPB3, ISCA2, WDR6, PYURF, H4C15, PURB

Column: 42003_2021_1929_MOESM3_ESM.xlsx-Supplement2-enrich-ICI-T1_Mean-gene_id
Caption: Spread distribution of values at T2 and T3 as compared to T**1**  Supplementary Data 1
Genes (99): GSTA3, CCDC152, SDHAF2, ANP32A, RPSA, MRPS9, CYLD, MAFF, UBE2D2, SWSAP1, NCOA1, FANCF, ZBTB42, RFC1, ZBTB45, SPAG6, ASPDH, EIF2B3, ASTE1, AAK1, PSMC5, GLT8D1, BIRC5, PTPRCAP, KLF17, SEC11C, PRKCG, CEP135, RBP5, WBP4, ASH1L, PIK3CG, IL36RN, OPRL1, FKBP6, S1PR5, AK5, SCIMP, TMEM130, HBQ1, TFB1M, HSF4, CPSF1, GOLM2, IRAK1, SMYD2, FGF7, ARF4, CROT, CCDC30, ZFP2, DHODH, SLC25A45, GSPT1, PTF1A, TMEM70, UPRT, GIPC2, OR5I1, HMGA2, CAV1, DNAJC1, CALHM6, NECTIN4, CRB2, C10orf120, TMEM163, APIP, FBXO10, P2RX5, CRACR2A, CLCC1, FNDC1, APOLD1, SUB1, NFRKB, FBLN5, UCKL1, SOSTDC1, PYGO1, SPN, ATP8B1, AIDA, ADAMTS18, MSRB3, MAPK8IP3, CTNNA2, GPR88, SEPSECS, PGLYRP3, PITX2, NDUFB8, TP53BP1, SPAST, CEP43, EFCAB5, LYPD6, CD8A, MAP3K7CL

Column: 42003_2021_1929_MOESM3_ESM.xlsx-Supplement2-enrich-ICI-T2_Mean-gene_id
Caption: Spread distribution of values at T2 and T3 as compared to T**1**  Supplementary Data 1
Genes (96): TRMT13, ARIH1, GOLGA6L4, MBD6, NUP54, GTPBP4, MTRF1, TEN1, DARS2, POLR3K, TIMM10, TOP1MT, GTF3C4, SNRPG, OGFR, BARD1, SURF1, NDUFAF3, PET117, KRT18, HIGD2A, MRPL53, H2AX, PPM1D, HSCB, NBPF4, WDR93, H2BC21, HYOU1, PGM3, PHF2, CENPH, PSMD12, MARS2, SOD2, CLTB, NPL, NHLRC2, WASHC1, INAVA, MSTO1, RPL38, BCAS3, CNIH2, CCDC74A, SNRPD1, COX7B, AKR1C2, SLC7A6OS, CRBN, H3-3B, PYURF, MIDN, HNRNPU, NBPF6, DRC8, MRPL39, PELO, QTGAL, METTL2A, OAZ1, TRIM64C, TUBG1, CMPK1, PECAM1, NELFCD, MYC, NDUFA6, KLK7, CIAO2B, DBF4, CHORDC1, S100B, CFAP298, HSPA14, NDUFB10, ELP5, LIPT1, NPM1, CDIN1, ISCA2, ELP3, H2BC5, STIL, PTRH1, NCOA1, TRAPPC4, TP53RK, SRSF7, SLC25A26, TCEAL7, RPAP2, TOMM20, WDR83, GAPDH, NELFB

Column: 42003_2021_1929_MOESM3_ESM.xlsx-Supplement2-enrich-ICI-T3_Mean-gene_id
Caption: Spread distribution of values at T2 and T3 as compared to T**1**  Supplementary Data 1
Genes (99): AP5B1, ZACN, LRFN1, TRIO, CBX8, PNRC2, BAG6, GDI1, CDKN2B, ARID1A, PPIF, ATOH8, RUBCNL, CD93, FGD2, PLP2, SOSTDC1, PTF1A, FBXW4, SUSD3, RNASE3, DIAPH3, ST13, KCNG2, FAM187B, TSKU, RFLNA, GATA6, NCOA1, CLTB, OVOL2, MAST1, MTCL1, ODF4, ORAI1, WDSUB1, CNOT10, KIFC2, ZNF865, PSMD11, NECTIN1, ABTB3, MISO1, JMJD4, SLC30A3, PANX2, GDF11, SPECC1, GPR88, LILRB5, ENDOD1, ZNF580, SET, GPR3, LUC7L, ATF2, A3GALT2, ZBTB22, RECQL4, FFAR3, VEGFD, UNC5CL, CIB2, F10, GAB2, PURB, PRADC1, NXNL1, TBXT, NKAPL, MAPK3, CHPF2, DYNLT4, CFAP43, TUBG2, OXER1, SLC19A1, SOX8, LPAR2, BICRA, STXBP2, RELL2, KRTAP1-5, TRMT13, DCBLD1, GABBR2, FRMD8, ODAD2, RELL1, CISH, ASB10, RIGI, KRTAP13-4, OR4C15, PTGDR, PRELID3A, SHB, ITIH4, KIF5A

Column: 42003_2021_1929_MOESM3_ESM.xlsx-Supplement3-CopyNumberAlter-Unnamed_0
Caption: Spread distribution of values at T2 and T3 as compared to T**1**  Supplementary Data 1
Genes (53): MSI2, PRKCI, PAK1, GATA3, ELF3, NOTCH2, NTRK1, BCL9, DDR2, FGF19, RPS6KB2, MECOM, CCND1, SOX9, NUF2, PPM1D, AURKA, PIK3CA, NCSTN, SOX2, RPTOR, FGF3, GNAS, ERBB2, PTPN1, SETDB1, AKT3, MAPK3, GNA13, RIT1, MYC, HOXB13, SMYD3, NCOA3, PGBD5, IKBKE, FGFR1, IKZF3, BCL6, ABL2, UBR5, LYN, SETD1A, CCNE1, KDM5A, RUNX1T1, MCL1, SMARCE1, IGF1R, MDM4, FGF4, CD79B, COP1

Column: 42003_2021_1929_MOESM3_ESM.xlsx-Supplement3-MostMut_Oncogenes-Unnamed_0
Caption: Spread distribution of values at T2 and T3 as compared to T**1**  Supplementary Data 1
Genes (51): RPTOR, FOXA1, NOTCH1, MGAM, MECOM, MTOR, DNMT1, EWSR1, ETV5, WHR1, STAT6, BCL9, SETBP1, NOTCH3, CARD11, MLLT10, SF3B1, DOT1L, EIF4A2, ROS1, MED12, ERBB3, NOTCH4, SETDB1, EPHA7, PLCG1, AR, XPO1, DDR2, GATA3, MET, JAK1, JAK3, GNAS, ERBB4, NOTCH2, ALK, NCOA3, RET, ERBB2, PIK3CA, ARHGAP35, BTK, BCR, UBR5, AXL, FGFR2, PIK3CB, NTRK1, MAP3K13, ABL1

Column: 42003_2021_1929_MOESM3_ESM.xlsx-Supplement3-DuplicatesRemoved-ABL1
Caption: Spread distribution of values at T2 and T3 as compared to T**1**  Supplementary Data 1
Genes (90): IKBKE, ELF3, CD79B, SOX9, NTRK1, FGFR1, MCL1, KDM5A, ERBB3, EPHA7, NUF2, GATA3, CCND1, SETBP1, BCL6, JAK1, NCSTN, MLLT10, RIT1, ARHGAP35, GNAS, LYN, EIF4A2, PTPN1, CCNE1, ERBB4, PLCG1, DNMT1, MDM4, FGF3, BTK, IKZF3, BCR, PAK1, NCOA3, AR, MET, RPTOR, XPO1, MAPK3, MECOM, COP1, AKT3, EWSR1, SMYD3, FGF19, DOT1L, PRKCI, SMARCE1, NOTCH4, PIK3CB, NOTCH1, SETDB1, FGF4, MAP3K13, DDR2, SF3B1, ABL2, HOXB13, ROS1, RUNX1T1, PIK3CA, SOX2, MED12, UBR5, AURKA, ERBB2, RPS6KB2, SETD1A, FGFR2, MSI2, ALK, BCL9, CARD11, JAK3, NOTCH2, MYC, IGF1R, GNA13, WHR1, MTOR, PGBD5, MGAM, PPM1D, AXL, FOXA1, ETV5, STAT6, RET, NOTCH3

Column: 42003_2021_1929_MOESM3_ESM.xlsx-Supplement4-SI12vsICI-T1-gene_id; 42003_2021_1929_MOESM3_ESM.xlsx-Supplement4-SI12vsICI-T1-gene_id_1; 42003_2021_1929_MOESM3_ESM.xlsx-Supplement4-SI12vsICI-T2-gene_id; 42003_2021_1929_MOESM3_ESM.xlsx-Supplement4-SI12vsICI-T3-gene_id
Caption: Spread distribution of values at T2 and T3 as compared to T**1**  Supplementary Data 1
Genes (89): EPHA7, BCL9, ERBB4, BCR, ELF3, AR, GNA13, SETDB1, MSI2, DDR2, DNMT1, XPO1, WHR1, UBR5, NOTCH1, ERBB2, JAK3, DOT1L, RET, FGFR2, PTPN1, PIK3CA, ETV5, CCNE1, RPS6KB2, IGF1R, AURKA, ALK, MLLT10, PAK1, JAK1, SMYD3, NOTCH3, ABL2, MGAM, RPTOR, SETD1A, NOTCH4, MCL1, RIT1, NOTCH2, GATA3, SF3B1, MED12, LYN, FGF19, EWSR1, SMARCE1, CARD11, NCSTN, BCL6, PPM1D, ERBB3, NCOA3, CCND1, HOXB13, EIF4A2, IKBKE, MAPK3, ROS1, MDM4, STAT6, BTK, ABL1, ARHGAP35, FGF3, PIK3CB, MET, AXL, MECOM, AKT3, MTOR, GNAS, CD79B, SOX9, FGF4, KDM5A, NUF2, SETBP1, SOX2, RUNX1T1, MAP3K13, PRKCI, IKZF3, MYC, FGFR1, PLCG1, NTRK1, FOXA1

Column: 42003_2021_1929_MOESM4_ESM.xlsx-SourceDataFig2f-T1_Terrace-OR-gene_id; 42003_2021_1929_MOESM4_ESM.xlsx-SourceDataFig2f-T2_Terrace-OR-gene_id; 42003_2021_1929_MOESM4_ESM.xlsx-SourceDataFig2f-T3_Terrace-OR-gene_id
Caption: NGS data are available in the NCBI Sequence Read Archive (BioSample accession: SAMN171370**2**)  Supplementary Data 2
Genes (373): OR5L1, OR4S2, OR6N2, OR13C4, OR2AE1, OR56A5, OR2T10, OR10H3, OR1D2, OR5M9, OR52N1, OR4P4, OR11G2, OR1B1, OR5B17, OR2L8, OR52K2, OR1J1, OR4K14, OR52N2, OR6C75, OR51E2, OR4D6, OR5AU1, OR2S2, OR2AK2, OR12D2, OR2B3, OR52B4, OR5D16, OR6C68, OR4F17, OR10A5, OR2M5, OR5V1, OR4D5, OR4B1, OR11H2, OR2C1, OR51V1, OR52J3, OR5H2, OR2H1, OR6C76, OR2L13, OR2C3, OR2B11, OR10R2, OR5K4, OR6K2, OR7A5, OR4M2, OR52L1, OR4M1, OR5L2, OR8U8, OR10Z1, OR6B2, OR52E8, OR13C8, OR5M8, OR7G3, OR4K13, OR2F2, OR4S1, OR4D2, OR1Q1, OR10H1, OR8D4, OR10P1, OR1G1, OR13A1, OR4A15, OR3A3, OR14I1, OR51G1, OR10Q1, OR9K2, OR2A14, OR10G3, OR2A42, OR56A3, OR4K5, OR2T8, OR8G1, OR51A4, OR1I1, OR8B8, OR56B4, OR2T34, OR4A47, OR52N4, OR6C74, OR4A16, OR13H1, OR52I2, OR6M1, OR52E4, OR51E1, OR11H4, OR11H12, OR2J2, OR1E2, OR5M10, OR52E6, OR7A17, OR1K1, OR2AG2, OR52D1, OR4F6, OR1L8, OR4E2, OR4N2, OR2L3, OR5D18, OR6N1, OR10AG1, OR10X1, OR1L3, OR8J3, OR51L1, OR5AR1, OR10J5, OR2G2, OR4L1, OR4F16, OR56B1, OR5A2, OR10C1, OR5W2, OR4K17, OR2T29, OR10V1, OR5A1, OR2B6, OR2AP1, OR10A2, OR2T2, OR2M7, OR5B3, OR6T1, OR5D14, OR5C1, OR5H15, OR13D1, OR2G3, OR5AS1, OR9A4, OR51S1, OR3A2, OR2M4, OR4Q3, OR10A3, OR51M1, OR7D4, OR4D11, OR9Q1, OR52N5, OR11H6, OR1L1, OR11L1, OR7C1, OR3A1, OR52B6, OR8D1, OR2T6, OR13J1, OR8B12, OR51B2, OR4C16, OR1N1, OR52A1, OR2J3, OR4F5, OR5B12, OR2A2, OR10G8, OR6A2, OR13F1, OR4D10, OR4N4, OR4F29, OR51I1, OR2A12, OR51T1, OR4A5, OR6K3, OR2M2, OR12D3, OR2T27, OR1F1, OR9I1, OR6B1, OR2B2, OR2L2, OR6V1, OR10H4, OR4C3, OR8J1, OR5H6, OR4C6, OR5AC2, OR9G4, OR4C11, OR4C12, OR4F21, OR8S1, OR2H2, OR6P1, OR2T35, OR52A5, OR6C6, OR8H2, OR2W1, OR7E24, OR10T2, OR5T1, OR14J1, OR4N5, OR52K1, OR8H1, OR51A7, OR51Q1, OR2A7, OR56A1, OR9Q2, OR14C36, OR14A16, OR2L5, OR52H1, OR13C9, OR5T2, OR8H3, OR2K2, OR8B4, OR8K3, OR13G1, OR5H1, OR5P2, OR5K2, OR8G5, OR8I2, OR52I1, OR5I1, OR5P3, OR9A2, OR5D13, OR8U1, OR5H14, OR1J4, OR13C3, OR2Y1, OR51A2, OR2T12, OR7C2, OR2T33, OR4X1, OR4K1, OR13C2, OR8B2, OR51I2, OR51D1, OR7G2, OR51B6, OR5AN1, OR5AK2, OR2T4, OR6C70, OR5B21, OR13C5, OR10A6, OR2AG1, OR8D2, OR5M1, OR2T5, OR52R1, OR10G4, OR10K1, OR4K2, OR10A7, OR6C3, OR1D5, OR10J1, OR10AD1, OR10G7, OR5F1, OR51G2, OR2A25, OR8K5, OR2V2, OR6C1, OR1S2, OR2Z1, OR1A2, OR10K2, OR2T1, OR52M1, OR11H1, OR8K1, OR5T3, OR2D2, OR1M1, OR51B4, OR4C45, OR6Q1, OR5K3, OR6C2, OR5M11, OR10S1, OR11A1, OR6C4, OR2W3, OR2T11, OR8B3, OR1E1, OR4D1, OR2A4, OR1A1, OR2D3, OR2G6, OR1C1, OR2A5, OR5AP2, OR52B2, OR6B3, OR6C65, OR7D2, OR7A10, OR9G1, OR52E2, OR1L4, OR52W1, OR6Y1, OR5K1, OR10H5, OR10W1, OR6X1, OR2F1, OR6F1, OR5M3, OR10H2, OR4K15, OR51F1, OR7G1, OR56A4, OR6S1, OR4C15, OR1S1, OR8U3, OR1N2, OR2V1, OR4F15, OR5B2, OR4D9, OR4X2, OR9G9, OR4C46, OR10G2, OR1L6, OR2A1, OR2AT4, OR6K6, OR8A1, OR4C13, OR51B5, OR4F3, OR10G9, OR2M3, OR1J2, OR5J2, OR51F2, OR10A4, OR2T3
